Gene lists read by software from the paper's tables and supplementary files (Rummagene). Names were converted to human gene symbols, whatever the organism studied; row order is not kept.

Genes (10): MYBPC3, AFAP1L2, PHACTR1, IGFBP3, ATP1B3, FGD5, FURIN, COL4A2, ANO1, SMOC1
Column: v1.xml-Table_2-Nearest_Gene

Genes (10): ATP1B3, FES, ZEB2, PACSIN3, SMOC1, MRPS25, SLC68A1, BORCS7, PHACTR1, AS3MT
Column: v1.xml-Table_3-Tissue

Paper: PMC9975074
